Source: Rummagene, which extracts columns of genes from supplementary tables. Genes are given as human symbols even where the study used another organism, and not in the table's order.

Genes (18): BCHE, BLVRB, C9, CDH5, CFB, CNDP1, CPN1, DNAH3, GPLD1, HYOU1, IGFALS, LCAT, LYZ, MASP1, REG3A, SERPINA5, SERPINA7, SOD3
Column: diagnostics-13-01729.nxml--Gene_Name
Caption: 20 differentially expressed proteins and complement and coagulation cascades were the most enriched pathways. (**Table 1**)  Main KEGG pathways and functions of the differentially expressed proteins in children with IgAVMASP1CFBSERPINA5C9SERPINA7FXIIIA1 (F13A1)REG3AGPLD1LCATSOD3HYOU1DNAH3CDH5IGFALSCNDP1BCHECPN1LYZBLVRBIGHA1

Paper: PMC10217085
